Gene lists read by software from the paper's tables and supplementary files (Rummagene). Names were converted to human gene symbols, whatever the organism studied; row order is not kept.

Genes (10): SELENOH, DIO2, TXNRD1, SELENOT, SELENOK, SELENOW, SELENOS, SELENOP, SELENON, SELENOM
Column: nutrients-17-01902.nxml-Table_1-Selenoprotein

Paper: PMC12157226
